Paper: PMC10765678
Gene lists read by software from the paper's tables and supplementary files (Rummagene). Names were converted to human gene symbols, whatever the organism studied; row order is not kept.

Column: 12931_2023_2647_MOESM5_ESM.docx-0-SYMBOL
Caption: the machine learning population (Fig. 1). We first adopted k-fold cross validation (k = **5**)  Additional file 5: Table S5. Gene symbols and gene ids for 114 genes by LASSO within gene clusters
Genes (114): IGFBP1, GPM6B, SON, GBP1, COL4A3, EP300, ARL6IP1, TRIM23, ITIH4, NAP1L1, TBX2, IL13RA2, UBC, OASL, ERBB4, SMARCD3, MYO7A, KRT18, PYGL, NTF3, GZMH, AMT, ACAT1, S100A12, TCEA2, SH3BP2, TRAF6, PIAS1, ALDOA, GBF1, KLK6, CIRBP, CDH2, PRDM2, NDRG1, LDHC, BCHE, ITGA8, CDKL5, EIF4A3, ABCD1, GNB3, LMOD1, TPM3, LSM1, LYN, ZBTB48, TSC22D1, FOXO1, ASS1, EFNB3, RORA, LAGE3, EEF2, SPRR1B, XRCC5, MYO1C, TUBGCP3, VEGFA, LDHA, YJU2B, TLE2, C7, ITPR2, MAOA, FUCA1, CXCL1, SMARCA2, CDKL1, ACTL8, HERC1, TFF2, TMSB10, PXDN, FOLR1, LPIN2, CITED2, E2F3, ZNF3, MAPKAPK3, SGSH, PMAIP1, IDH3G, GPR19, CKM, KCNJ15, CD81, TGFBR3, MAN2A2, RPL11, BRD8, CTSG, EIF2S1, GDF10, EPS15, GAL3ST1, CREB3, LCAT, SPP1, PSMC3IP, GLI1, UGT8, ADAM9, BRME1, ETV5, SLC6A8, HNRNPA2B1, CSF1, EZH1, USP4, IL6ST, ALDH4A1, NMU, TSPAN7

Column: 12931_2023_2647_MOESM4_ESM.docx-0-SYMBOL
Caption: genes by LASSO regression and finally established the risk score (IA score) based on 6**4**  Additional file 4: Table S4. Gene symbols and gene ids for 64 LASSO screened genes
Genes (64): CSF1, LDHC, TRIP13, GBF1, UBC, LYN, ETV5, MAPKAPK3, ITIH4, IL1R2, PRDM2, BRME1, GNB3, NDRG1, CKM, YJU2B, ALDOA, KIF14, TFF2, PXDN, UGT8, SLC6A8, FUCA1, HLF, CFL1, IGFBP1, KRT18, GAL3ST1, SGSH, EFNB3, GZMH, LSM1, CXCL1, ASS1, IDH3G, MAOA, ARL6IP1, IL13RA2, MYO7A, SLC67A2, TPM3, NMU, SMARCA2, CREB3, RNASE1, NAP1L1, EIF2S1, LOXL2, HNRNPA2B1, ADAM9, EPS15, ABCD1, ACAT1, ACTL8, TUBGCP3, FOXO1, KLK6, ZNF3, TRAF6, CDH2, S100A12, CENPE, OASL, LPIN2

Column: 12931_2023_2647_MOESM3_ESM.docx-0-SYMBOL
Caption: We applied GSE**3**  Additional file 3: Table S3. Gene symbols and gene ids for 398 risk-related genes
Genes (398): LAGE3, IGFBP3, CENPF, EPOR, S100A7, TDO2, STAT1, ERBB4, PRIM1, COL4A3, TLE2, EP300, SPRR1B, SLC20A1, ARL6IP1, GNAI3, KIF11, ZNF3, EFNB3, CREB3, MYO7A, SGSH, NTF3, SH3BP2, TOP2A, KIF2C, TRIP13, EIF2S1, CDK10, GCLM, VASP, NUP93, RFC5, UCHL3, CD55, KRT19, ALDH5A1, EEF2, CDC7, CYP4B1, MAPKAPK3, S100A9, UBE2V2, CD81, GSTM5, ADARB1, MCM6, PYGL, GPM6B, CXCL1, TCEA2, TFF2, CXCL10, IGFBP1, PCNA, S100A12, XPC, E2F3, RFC4, TYRP1, TGFA, PMAIP1, YME1L1, AQP3, PXDN, MIF, TMSB10, P2RY6, MCM4, SON, CCL20, KRT18, CTSG, CKS1B, PSMB7, FAAH, SCGB1A1, VEGFA, PLAU, ESM1, TUBG1, TMPO, SMARCA2, NFIX, IFI16, GPI, KIF23, GCNT1, AK1, FOXM1, SLC67A2, BIRC5, TGFBR3, FANCA, KCNJ15, WT1, CDC25C, PSMB5, SMARCD3, SPP1, KIFC1, YJU2B, AP2M1, RFC2, ARPC4, ITGA5, LPIN2, PKMYT1, CDC6, ADAM9, VDAC1, BCHE, HERC1, RPGR, PSMB3, STIL, BLM, LCAT, PURA, MAN2A2, UBE2C, BRCA1, HPN, PSMD1, STMN1, LYN, KIF14, NDRG1, IL13RA2, PFKFB4, DNTTIP2, STXBP1, ILF2, PPIF, EPS15, CKM, TAP1, CAV1, ITPR1, SNAPC1, TRAF6, CSTF2, OASL, POLR2H, GLI1, TSN, S100A11, DSC2, CSF1, S100A8, IDH3G, PSME1, PLK4, TYMS, AMT, PNO1, ACOX2, P4HA1, CENPE, MCM3, IL6R, NPR2, ALDH4A1, PLK1, ALDH3B2, CIRBP, WASF3, SLBP, TBX2, HK2, CITED2, DOCK1, NME1, USP5, ASS1, NR3C1, MLLT11, CTSB, MYO1C, RPS6KA2, STIM1, PFN2, FGFBP1, LMO3, TUBB3, ANGPT1, SNRPD1, E2F1, ADM, LAMA2, FOLR1, MKI67, ZBTB48, LDHC, CDKL5, BRME1, TNFAIP6, F10, RPL11, GBP1, TSC22D1, ATP1B3, GNB3, CPA3, KPNA2, CXCL11, PLAUR, MYBL2, TSPAN7, PMM1, RRM2, PGC, FUCA1, MYH11, SNRPF, CCNF, DTYMK, GPR19, COL4A4, KYNU, GBF1, LMNB2, PSMD14, IRF1, GZMH, HMOX1, CDK2, SLC2A1, MCM5, PCYT1A, XRCC5, CST3, CEBPG, IL1B, CDC25A, CFL1, DAD1, UBE2S, FOXO1, NPC2, HNRNPA2B1, LGALS1, PIAS1, MAOA, ITIH4, KRT16, TPM3, VIPR1, MGP, S100A10, TTK, C7, SMAD6, HLF, CA9, TRIM23, MAPRE1, LHX2, RAP1GAP, COX6B1, ABCD1, MXD1, NAP1L1, MCM2, HMGB2, PLA2G1B, ISCU, MYH10, SFTPB, SDS, S100P, VRK2, YIF1A, PSMD9, CCND3, MGLL, NEK2, LSM1, CCT7, AP2S1, SLC6A8, CDA, VAMP2, MTHFD2, CYFIP2, MAD2L1, RORA, PSMC3IP, NUCLEOLIN, MB, COX7A2, TUBGCP3, UBE2A, ARHGEF6, LOXL2, MELK, PON3, CDKN3, FHL1, UGT8, GLA, FOSL1, C4BPA, RND3, CCNB1, IL1R2, IL6ST, GPC3, PITX1, NKX2-1, LILRB1, FRY, GHR, CSTB, GGH, CLIC1, ITGA8, ADRM1, PTAFR, SLC7A5, PRDM2, APOH, NMU, LDHA, PSMA5, MARCKS, SERPINB5, NRAS, IGFALS, FMO2, NUDT1, CDKL1, ALDOA, MTFR1, SNRPA1, VIM, LMOD1, ITPR2, ST3GAL4, HDC, ALDH3A2, GPD1L, DYNLL1, BRD8, KLK6, KRT6A, NCAPD3, KRT8, LHFPL2, NEDD8, PSMB9, SLC3A2, MFAP4, PFKP, HMMR, PRKAB1, USP4, SLC16A1, HDAC2, EFNA3, ETV5, PBXIP1, CDC20, CDH2, MMP9, ACTL8, OCA2, NDUFA9, ELN, SCARF1, TGFBR2, ACADSB, RHOC, SHC3, RBM5, RNASE1, GAL3ST1, LMNB1, SELENBP1, TROAP, UBC, SNRPD2, GDF10, YWHAH, TUBA4A, KPNB1, CCNA2, EZH1, ACAT1, EIF4A3, CAT, CTSH, PGAM1, DPYSL2, PLOD2, TK1, FCGRT, MAP3K3
